Paper: PMC8888637
Source: Rummagene, which extracts columns of genes from supplementary tables. Genes are given as human symbols even where the study used another organism, and not in the table's order.

Column: 41598_2022_Article_7401.nxml--Unnamed_11
Caption: had suggestive significance (p < 5 × 10−6) when all IBD cases were analysed, **2**  Basque IBD GWAS association results and annotation, suggestive lociPRDM16RNF220CHD5UBR4IL23RCOG2RAD51AP2DTNBIKZF2RBMS3LRRC58ANK2GALNTL6NUDT12AFAP1L1ZNRD1ASPAIF1BZW2CNTNAP2LOC101927915JAK2CABCOCO1CTNNA3BDNFZC3H13NRXN3TC2NDAPK2C16orf96
Genes (27): AFAP1L1 AIF1 ANK2 BDNF BZW2 C16orf96 CABCOCO1 CHD5 CNTNAP2 COG2 CTNNA3 DAPK2 DTNB GALNTL6 IKZF2 IL23R JAK2 LRRC58 NRXN3 NUDT12 PRDM16 RAD51AP2 RBMS3 RNF220 TC2N UBR4 ZC3H13
